Source: Rummagene, which extracts columns of genes from supplementary tables. Genes are given as human symbols even where the study used another organism, and not in the table's order.

Genes (10): KLRC3 MARK2 CTSZ GATA2 CDC25B DRC1 FOLR3 CENPH CCDC71 PRAG1
Column: fimmu-14-1126103.nxml--Gene_samples
Caption: common downregulated genes with the same expression trends were found in GSE102215 and GSE111974 (**Table 2**)  The gene expression levels of 11 common differentially expressed genes (DEGs) in antiphospholipid syndrome (APS) and repeated implantation failure (RIF)logFCCTSZCCDC164FOLR3MARK2CCDC71LOC729799GATA2CDC25BSGK223CENPHKLRC3

Genes (30): R3HDM4 PBX2 ADD1 DYTN PDZD8 HOXA6 PAPOLA ATF6B HOXB3 CDC14A GALNT10 SOX6 SMG5 EVX1 C20orf96 CCDC71 MARK2 ZC3H7B TOMM20L CTSZ USP33 EHF SACK1B FRYL CAPS CLIC3 HOXB8 TCF7L1 TTC21A HES5
Column: DataSheet_1.docx-0-Gene_samples
Caption: 5D, E. The list of genes in Co-expression Modules in RIF is given in **Supplementary Table 2**  Click here for additional data file

Genes (17): SLC43A3 HNRNPAB LPCAT1 CHST11 QTRT1 CENPV PEX5 SUPT16H OSTCP2 RAB32 PRKAG1 FUS GIMAP2 VDAC3 WHR1 FOXB1 PITHD1
Column: DataSheet_1.docx-1-Gene_samples
Caption: 5D, E. The list of genes in Co-expression Modules in RIF is given in **Supplementary Table 2**  Click here for additional data file

Paper: PMC10603295
